Paper: PMC8798948
Gene lists read by software from the paper's tables and supplementary files (Rummagene). Names were converted to human gene symbols, whatever the organism studied; row order is not kept.

Column: tcr-09-11-6733.nxml--ID
Caption: independent prognostic values of these seven hub mRNAs were generated by multivariate Cox analysis (**Table 3**)  Seven mRNA species which were most closely related to survivalSCGB3A1FIGFMUC17ADH1BKRT83RP1-37E16.12SFTPD
Genes (6): ADH1B, KRT83, MUC17, SCGB3A1, SFTPD, VEGFD
